Paper: PMC9034719
Source: Rummagene, which extracts columns of genes from supplementary tables. Genes are given as human symbols even where the study used another organism, and not in the table's order.

Column: tvst-11-4-16_s003.xlsx-ST3_motifbins_sm-motif_id
Caption: additionally defined, spanning the most neutral deltaSVM scores from –0.001 to 0.001 (Fig. 3A, **Supplementary Table S3**)  Supplement 3
Genes (7): CRX, RORC, OTX2, MEF2D, CREB5, CTCF, NRL
